Paper: PMC3996120
Gene lists read by software from the paper's tables and supplementary files (Rummagene). Names were converted to human gene symbols, whatever the organism studied; row order is not kept.

Column: 13311_2014_Article_261.nxml--Molecule
Caption: are well described [3, 20], and several peripheral biomarkers have already been suggested (Table **1**)  Summary of potential biomarkers for epileptogenesis in cerebrospinal fluid (CSF) and blood serumS100BNSEGFAPUCHL1MBPTaumiR-9Prolactin
Genes (5): UCHL1, S100B, ENO2, GFAP, MBP
